Paper: PMC8903719
Source: Rummagene, which extracts columns of genes from supplementary tables. Genes are given as human symbols even where the study used another organism, and not in the table's order.

Column: 11658_2022_Article_322.nxml--Biomarker
Caption: cells (r = 0.154; p = 4.31 × 10−3), CD4+ T cells (r = 0.**2**)  The association of ROBO1 expression with the biomarkers of immune cellsCXCR3CCR4CCR6CCR10CD62LCCR5CD58TCF7PTGDR2IL5IL10PPARGIRF5CD68
Genes (14): CCR10 CCR4 CCR5 CCR6 CD58 CD68 CXCR3 IL10 IL5 IRF5 PPARG PTGDR2 SELL TCF7
